Paper: PMC8564000
Source: Rummagene, which extracts columns of genes from supplementary tables. Genes are given as human symbols even where the study used another organism, and not in the table's order.

Column: Table_1.XLSX-Figure_S5-Unnamed_2
Caption: was used to compare tumor microenvironment (TME) infiltration and functions between the two clusters (**Supplementary Table 1**)  Click here for additional data file
Genes (28): B2M BACH2 BTLA CCL16 CCL17 CCL5 CD1A CD2 CD4 CD40 CD83 CD8A CLEC4C CMA1 CXCL10 DDX4 EVI2B GPR146 HLA-E IDO1 IFNG IL12RB2 ITM2C KLRC1 PDCD1 PMCH PRF1 VSIR

Column: Table_1.XLSX-Figure_S5-Unnamed_3
Caption: was used to compare tumor microenvironment (TME) infiltration and functions between the two clusters (**Supplementary Table 1**)  Click here for additional data file
Genes (26): BANK1 CCL22 CD19 CD1E CD226 CD274 CD38 CD58 CD68 CXCL13 CXCR3 GZMA HLA-A HSD17B11 IFIT1 KLRF1 LAG3 LAIR2 LAMP3 MS4A2 PLAT SELP TBX21 TMPRSS6 TPO VSIR

Column: Table_1.XLSX-Figure_S5-Unnamed_4
Caption: was used to compare tumor microenvironment (TME) infiltration and functions between the two clusters (**Supplementary Table 1**)  Click here for additional data file
Genes (23): AHR BLK CCL1 CCND1 CD160 CD209 CD27 CD70 CD8B CLEC5A CTLA4 CTSC CXCR5 GZMB HLA-C IFIT2 KDM6B LGALS9 SMAD2 TAP1 TGFBR2 THEMIS2 TPSAB1

Column: Table_1.XLSX-Figure_S5-Unnamed_5
Caption: was used to compare tumor microenvironment (TME) infiltration and functions between the two clusters (**Supplementary Table 1**)  Click here for additional data file
Genes (18): BTLA CCL13 CD244 CD28 CXCL10 CXCL2 CXCR6 CYBB GLYR1 ICOSLG IFIT3 IL3RA LAPTM4B LGMN MEGF9 PDCD1LG2 STAT4 TNFRSF9

Column: Table_1.XLSX-Figure_S5-Unnamed_6
Caption: was used to compare tumor microenvironment (TME) infiltration and functions between the two clusters (**Supplementary Table 1**)  Click here for additional data file
Genes (16): CCL14 CD274 CD38 CD40LG CD79A CXCL13 FUCA1 GATA3 HLA-DQB1 ICOS IRF7 MNDA NECTIN3 PLAUR SLAMF1 TFRC

Column: Table_1.XLSX-Figure_S5-Unnamed_7
Caption: was used to compare tumor microenvironment (TME) infiltration and functions between the two clusters (**Supplementary Table 1**)  Click here for additional data file
Genes (17): AIM2 CD79B CD80 CTLA4 CXCL9 F5 GPNMB HLA-DQB2 ICOS IL12RB2 IL26 IRF8 ISG20 NLRP12 RNF145 TGFBR3 TNFSF14

Column: Table_1.XLSX-Figure_S5-Unnamed_8
Caption: was used to compare tumor microenvironment (TME) infiltration and functions between the two clusters (**Supplementary Table 1**)  Click here for additional data file
Genes (16): FCRL1 GNLY HAVCR2 HLA-DQA2 HS3ST2 IL11RA LILRA4 LTA MMP7 MX1 NETO2 PADI4 PDCD1LG2 SLAMF1 TIGIT TNFSF15

Column: Table_1.XLSX-Figure_S5-Unnamed_9
Caption: was used to compare tumor microenvironment (TME) infiltration and functions between the two clusters (**Supplementary Table 1**)  Click here for additional data file
Genes (16): ADAT2 CCL11 CSF2 FCRL3 GZMB HLA-DQA1 ICAM1 KLRD1 LAG3 LGMN MX2 PHEX SELL TIGIT TNFRSF18 TNFSF18

Column: Table_1.XLSX-Figure_S5-Unnamed_10
Caption: was used to compare tumor microenvironment (TME) infiltration and functions between the two clusters (**Supplementary Table 1**)  Click here for additional data file
Genes (15): CD70 CHST2 HLA-A HVCN1 IFNG IL4I1 IRF4 LAIR1 MMP9 MX2 PLD4 RSAD2 TNFRSF25 TNFSF4 TRANK1

Column: Table_1.XLSX-Figure_S5-Unnamed_11
Caption: was used to compare tumor microenvironment (TME) infiltration and functions between the two clusters (**Supplementary Table 1**)  Click here for additional data file
Genes (14): CTLA4 CXCL9 HLA-DMA IL12A IL33 PRKCQ PTCRA RALGPS2 TIGIT TM4SF19 TNFRSF4 TNFSF10 TNFSF8 TNFSF9

Column: Table_1.XLSX-Figure_S5-Unnamed_12
Caption: was used to compare tumor microenvironment (TME) infiltration and functions between the two clusters (**Supplementary Table 1**)  Click here for additional data file
Genes (9): ANXA1 CXCL12 FCRL5 HLA-DOB ICOSLG IL12B NFE2L3 TNFRSF8 TNFSF9

Column: Table_1.XLSX-Figure_S5-Unnamed_13
Caption: was used to compare tumor microenvironment (TME) infiltration and functions between the two clusters (**Supplementary Table 1**)  Click here for additional data file
Genes (8): CXCL10 HLA-DRB1 IRF1 KIR3DL1 LIMA1 SIRPG TLR2 TNFRSF9

Column: Table_1.XLSX-Figure_S5-Unnamed_14
Caption: was used to compare tumor microenvironment (TME) infiltration and functions between the two clusters (**Supplementary Table 1**)  Click here for additional data file
Genes (8): BMPER CD86 HFE IL1R2 LPXN PLA2G2D PRF1 TNFSF14

Column: Table_1.XLSX-Figure_S5-Unnamed_15
Caption: was used to compare tumor microenvironment (TME) infiltration and functions between the two clusters (**Supplementary Table 1**)  Click here for additional data file
Genes (7): BMP8A HLA-B ICOS IL2RG ITGA2 PDCD1 STAT1

Column: Table_1.XLSX-Figure_S5-Unnamed_16
Caption: was used to compare tumor microenvironment (TME) infiltration and functions between the two clusters (**Supplementary Table 1**)  Click here for additional data file
Genes (7): CCL5 CXCL11 HLA-DRB5 HSDL2 LAIR1 MX1 TBX21

Column: Table_1.XLSX-Figure_S5-Unnamed_17
Caption: was used to compare tumor microenvironment (TME) infiltration and functions between the two clusters (**Supplementary Table 1**)  Click here for additional data file
Genes (6): HLA-DOA HMOX1 HTATIP2 IL21R LCK TNFRSF8

Column: Table_1.XLSX-Figure_S5-Unnamed_18
Caption: was used to compare tumor microenvironment (TME) infiltration and functions between the two clusters (**Supplementary Table 1**)  Click here for additional data file
Genes (6): CD276 FKBP1A HLA-DPB1 IL17B TNFSF15 TRAF3IP3

Column: Table_1.XLSX-Figure_S5-Unnamed_19
Caption: was used to compare tumor microenvironment (TME) infiltration and functions between the two clusters (**Supplementary Table 1**)  Click here for additional data file
Genes (6): CD86 HLA-DRA TIGIT TIRAP TNFRSF14 TNFRSF9

Column: Table_1.XLSX-Figure_S5-Unnamed_20
Caption: was used to compare tumor microenvironment (TME) infiltration and functions between the two clusters (**Supplementary Table 1**)  Click here for additional data file
Genes (5): CCR8 IDO2 IL33 ILF2 MAL

Column: Table_1.XLSX-Figure_S5-Unnamed_21
Caption: was used to compare tumor microenvironment (TME) infiltration and functions between the two clusters (**Supplementary Table 1**)  Click here for additional data file
Genes (5): CD276 CX3CR1 LILRB1 LTA PTGES

Column: Table_1.XLSX-Figure_S5-Unnamed_22
Caption: was used to compare tumor microenvironment (TME) infiltration and functions between the two clusters (**Supplementary Table 1**)  Click here for additional data file
Genes (6): CCR8 CD40 DOK2 HLA-F SLC35F2 TNFRSF12A

Column: Table_1.XLSX-Figure_S5-Unnamed_23
Caption: was used to compare tumor microenvironment (TME) infiltration and functions between the two clusters (**Supplementary Table 1**)  Click here for additional data file
Genes (6): CD6 HLA-G IL21R SCARB1 TNFRSF4 TNFSF12

Column: Table_1.XLSX-Figure_S5-Unnamed_24
Caption: was used to compare tumor microenvironment (TME) infiltration and functions between the two clusters (**Supplementary Table 1**)  Click here for additional data file
Genes (6): AHCYL1 CD14 CSF3 HLA-DMB PAG1 TNFSF14

Column: Table_1.XLSX-Figure_S5-Unnamed_25
Caption: was used to compare tumor microenvironment (TME) infiltration and functions between the two clusters (**Supplementary Table 1**)  Click here for additional data file
Genes (6): BLNK HHLA2 HLA-DPA1 LAX1 SOCS2 TNFSF4

Column: Table_1.XLSX-Figure_S5-Unnamed_26
Caption: was used to compare tumor microenvironment (TME) infiltration and functions between the two clusters (**Supplementary Table 1**)  Click here for additional data file
Genes (5): BMP3 CD244 ETV7 IFIT3 PLEK

Column: Table_1.XLSX-Figure_S5-Unnamed_27
Caption: was used to compare tumor microenvironment (TME) infiltration and functions between the two clusters (**Supplementary Table 1**)  Click here for additional data file
Genes (5): BCL2L1 CD274 CX3CL1 PIK3CD RETNLB

Column: Table_1.XLSX-Figure_S5-Unnamed_28
Caption: was used to compare tumor microenvironment (TME) infiltration and functions between the two clusters (**Supplementary Table 1**)  Click here for additional data file
Genes (5): BMP5 HAVCR2 IFIT2 RRAGB SLAMF1

Column: Table_1.XLSX-Figure_S5-Unnamed_29
Caption: was used to compare tumor microenvironment (TME) infiltration and functions between the two clusters (**Supplementary Table 1**)  Click here for additional data file
Genes (5): ACSL4 CD27 CXCR2 ISG15 XCL1

Column: Table_1.XLSX-Figure_S5-Unnamed_30
Caption: was used to compare tumor microenvironment (TME) infiltration and functions between the two clusters (**Supplementary Table 1**)  Click here for additional data file
Genes (5): BTLA CHRNA6 GPR171 OAS2 TNFRSF10D

Column: Table_1.XLSX-Figure_S5-Unnamed_31
Caption: was used to compare tumor microenvironment (TME) infiltration and functions between the two clusters (**Supplementary Table 1**)  Click here for additional data file
Genes (5): BATF BMP2 LGALS9 REL XCL2

Column: Table_1.XLSX-Figure_S5-Unnamed_32
Caption: was used to compare tumor microenvironment (TME) infiltration and functions between the two clusters (**Supplementary Table 1**)  Click here for additional data file
Genes (5): CXCL14 LAX1 OAS3 TBX21 TMIGD2

Column: Table_1.XLSX-Figure_S5-Unnamed_33
Caption: was used to compare tumor microenvironment (TME) infiltration and functions between the two clusters (**Supplementary Table 1**)  Click here for additional data file
Genes (5): ADPRH CCL28 CD2 CD28 CD44

Column: Table_1.XLSX-Figure_S5-Unnamed_34
Caption: was used to compare tumor microenvironment (TME) infiltration and functions between the two clusters (**Supplementary Table 1**)  Click here for additional data file
Genes (5): CD48 CD53 CXCL3 PPARG TNFRSF4

Column: Table_1.XLSX-Figure_S5-Unnamed_35
Caption: was used to compare tumor microenvironment (TME) infiltration and functions between the two clusters (**Supplementary Table 1**)  Click here for additional data file
Genes (5): ANKRD10 BMP6 BST2 KLHL6 TNFRSF25

Column: Table_1.XLSX-Figure_S5-Unnamed_36
Caption: was used to compare tumor microenvironment (TME) infiltration and functions between the two clusters (**Supplementary Table 1**)  Click here for additional data file
Genes (5): CCL21 CD274 CD40LG OAS1 SLAMF6

Column: Table_1.XLSX-Figure_S5-Unnamed_37
Caption: was used to compare tumor microenvironment (TME) infiltration and functions between the two clusters (**Supplementary Table 1**)  Click here for additional data file
Genes (5): ADORA2A CASP1 CD40 CXCL9 NOX1

Column: Table_1.XLSX-Figure_S5-Unnamed_38
Caption: was used to compare tumor microenvironment (TME) infiltration and functions between the two clusters (**Supplementary Table 1**)  Click here for additional data file
Genes (5): CCL23 LY75 PLA2G2A SIT1 VTCN1

Column: Table_1.XLSX-Figure_S5-Unnamed_39
Caption: was used to compare tumor microenvironment (TME) infiltration and functions between the two clusters (**Supplementary Table 1**)  Click here for additional data file
Genes (5): CD160 IFIT1 IL6 NPTN TNFRSF4

Column: Table_1.XLSX-Figure_S5-Unnamed_40
Caption: was used to compare tumor microenvironment (TME) infiltration and functions between the two clusters (**Supplementary Table 1**)  Click here for additional data file
Genes (5): CD44 CD79A IFITM3 SSTR3 TNFRSF18

Column: Table_1.XLSX-Figure_S5-Unnamed_41
Caption: was used to compare tumor microenvironment (TME) infiltration and functions between the two clusters (**Supplementary Table 1**)  Click here for additional data file
Genes (5): CD247 GRSF1 IL17RD IL1RN TNFSF18
